Paper: PMC4070589 (part 1 of 3)
Gene lists read by software from the paper's tables and supplementary files (Rummagene). Names were converted to human gene symbols, whatever the organism studied; row order is not kept.

Column: NIHMS573166-supplement-1.pdf-13-Gene_Name
Caption: sequenced whole exomes (WES) of 20 paired ESCC germline/tumors (Discovery Cohort, mean coverage 79×, **Supplementary Tables 1a, 2a**)
Genes (43): AMOTL1 ANKIB1 BCL9 BDP1 BRINP3 C7 CLCN4 CMYA5 CNNM2 COL11A1 CRNKL1 CTLA4 DDX42 DNAH10 DNAH5 EPAS1 GOT1L1 GRM3 JARID2 KANSL1L KIF13A KRT33A L3MBTL3 LRRC4C LRRTM3 MAPK11 MYBPC1 N4BP2 NBPF14 NFIB OR5K3 PKM PPP1R10 RASGRP3 SLC25A2 SLCO5A1 TLR7 TMEM232 WDR87 ZMYM1 ZNF221 ZNF480 ZNF714

Column: NIHMS573166-supplement-1.pdf-14-SPAST
Caption: sequenced whole exomes (WES) of 20 paired ESCC germline/tumors (Discovery Cohort, mean coverage 79×, **Supplementary Tables 1a, 2a**)
Genes (51): ABCB1 ACADL ANKRD12 APOA4 ARL13A BPIFC CAP1 CEP350 CNTN5 DHRS1 DNAH8 EFEMP1 ERAL1 FAM184A FAR2 FAXC FBXO28 FEZ1 GRIN3A HELZ IL38 KIF4A KLHL1 LRRC15 MC2R MLPH MRPL40 MTMR4 MUC16 MUCL3 NBEA NRAP NSMCE2 OSCP1 PABIR2 PAM PCDHA10 PHTF1 PIK3CG RICTOR SI SMG5 THSD7A TOX4 UNC93A USP18 USP26 WDR26 ZNF34 ZNF560 ZNF831

Column: NIHMS573166-supplement-1.pdf-15-TP53
Caption: sequenced whole exomes (WES) of 20 paired ESCC germline/tumors (Discovery Cohort, mean coverage 79×, **Supplementary Tables 1a, 2a**)
Genes (49): ACVR1B AICDA ALG10 ANKRD28 C9orf78 CC2D2B CCDC186 DIAPH3 DNAH5 EGFR ELAC2 ERBB4 FAM111B FHIP1A GJA9 HEPHL1 HNRNPUL1 HTR2C IQUB KDR LRP2BP MAP3K13 MAPK14 MCM6 NAA35 NFATC3 NFE2L2 NRM OR10J5 OR6Q1 PAXIP1 PDZD2 PGBD2 PRDM2 RALY RASSF2 SLC9A4 SMO TAAR8 TDRKH THPO THSD7A TNRC6C TRPC3 VPS13D WDR64 XIRP2 ZNF34 ZNF540

Column: NIHMS573166-supplement-1.pdf-16-CHEK2
Caption: sequenced whole exomes (WES) of 20 paired ESCC germline/tumors (Discovery Cohort, mean coverage 79×, **Supplementary Tables 1a, 2a**)
Genes (50): ABI3 ANKRD11 BRINP3 C6 CCDC178 CENPI CPNE4 CTDSPL2 CTNND1 DDX18 DDX46 DNAH7 DROSHA EIF3A F8 FAM234A HIRIP3 HRH2 KLHL2 LGR6 LRAT LRP1 LRRC2 MAP3K19 METTL18 MYCBP2 MYT1L NELL1 PDE11A POLR3A PTPRZ1 RAPGEF5 RENBP RGS21 RNF213 RTL3 SERPINA10 SF3A1 SH3YL1 SPHKAP SUPT20HL2 TBC1D4 TEX13B TOGARAM1 TP53 TP53BP1 TTI1 VPS13D XRCC5 ZNF182

Column: NIHMS573166-supplement-1.pdf-17-CDK5RAP2
Caption: sequenced whole exomes (WES) of 20 paired ESCC germline/tumors (Discovery Cohort, mean coverage 79×, **Supplementary Tables 1a, 2a**)
Genes (47): ABCA8 ABCB4 ADGRV1 ANGPTL6 ARID2 ARMC1 CACNA1E CD200R1 CHIT1 CSN1S1 DDX4 DIP2B DNAH7 EDARADD FGD2 HLA-DOA HYDIN IKZF2 IMP3 MAP2 MUC4 N4BP3 NALCN NFXL1 PCDHB5 PML PRPF40B PTPRD RAI1 RHBDD2 RNF139 RPS6KA6 SLFN13 SORBS2 SPAG9 SPECC1 SPEN SULF2 TBL1Y TEX2 TG TNRC6C TRAK2 YME1L1 ZKSCAN7 ZNF391 ZNF629

Column: NIHMS573166-supplement-1.pdf-19-GOLGB1
Caption: sequenced whole exomes (WES) of 20 paired ESCC germline/tumors (Discovery Cohort, mean coverage 79×, **Supplementary Tables 1a, 2a**)
Genes (48): A2M ANKRD36 CBX4 CCDC33 CDC20 CDH12 CEACAM18 CLCN4 CLIC5 EXOC1 FAT3 FLNC FSIP2 FTO GPRIN3 GRIA2 HCN2 HDAC9 HIRA LRRTM4 MAP3K15 MRPL20 MYH6 MYO16 NAV1 NEK10 NOTCH1 NUP210 PCDHB15 PPFIA2 PRRC2C RLN1 SLC43A2 SLCO1C1 SNTB2 STAM TAF1L TECTA TMEM119 TP53 TTN UBE2O UFL1 ZC3H6 ZFHX4 ZNF24 ZNF429 ZNF583

Column: NIHMS573166-supplement-1.pdf-20-CRLF3
Caption: sequenced whole exomes (WES) of 20 paired ESCC germline/tumors (Discovery Cohort, mean coverage 79×, **Supplementary Tables 1a, 2a**)
Genes (49): ACOT12 ADAM2 ADD1 ARHGEF28 CNOT6L COL22A1 COL4A4 EMILIN2 EVC2 FAM47A FN1 GARNL3 GPHN HUWE1 IGSF10 INTS9 MAST4 MLXIP NFAT5 NPAS4 OR2M2 OTOA PCDH11X PLA2G7 PROX1 PTPN22 SAMD9L SHANK1 SKA2 SMO SPATA31D4 TAF1L TAX1BP1 TNFRSF12A TNKS TP53 TRIM37 TRIM60 TRIP10 TSR1 TTBK2 TXNDC16 UBE2Q1 UFC1 USP31 XIRP2 ZNF189 ZNF835 ZNF98

Column: NIHMS573166-supplement-1.pdf-21-PPFIA2
Caption: sequenced whole exomes (WES) of 20 paired ESCC germline/tumors (Discovery Cohort, mean coverage 79×, **Supplementary Tables 1a, 2a**)
Genes (47): ABCA7 ABHD13 ADCY8 AKAP6 AMIGO2 AP1B1 BCAT1 BLTP1 C5AR1 CASP8AP2 CEP350 COL12A1 DCAF11 DMXL1 DNAAF10 DSCAML1 DSPP FAM135B FNIP1 GTF3C4 HCLS1 HHIPL2 HSPBAP1 KCNQ2 KIF14 MKI67 MTHFR NCOA2 ORC5 OXR1 PTCHD4 PTGIS PXN RSF1 RTL6 SCN11A SIAH3 SPAG1 SPEF2 SPTB SYNJ1 TNF TTC21B TTN U2AF1 WDR70 ZNF99

Column: NIHMS573166-supplement-1.pdf-23-RALGDS_RALGD
Caption: sequenced whole exomes (WES) of 20 paired ESCC germline/tumors (Discovery Cohort, mean coverage 79×, **Supplementary Tables 1a, 2a**)
Genes (49): ANKMY1 CLTC COL11A1 DDAH2 DNAH6 ENPP1 ENPP3 FADS3 FAM169A FAT1 FBXL18 GPR37L1 GPR88 H2BC18 HEG1 IDNK KCND3 LAMB4 LGI1 MCCC2 MCF2 MED1 MYO18B MYOG NAV3 NCOR2 NLRP1 OBSCN OR2L3 PCSK4 PHKB PLXDC1 PRKD1 PTPN22 RB1 RIMS2 SEC14L5 SELENOO SHANK2 SLC35G5 SLTM TARS3 TNIK TOLLIP TP53 TRAIP ZNF365 ZNF750 ZNF836

Column: NIHMS573166-supplement-1.pdf-24-CEP192
Caption: sequenced whole exomes (WES) of 20 paired ESCC germline/tumors (Discovery Cohort, mean coverage 79×, **Supplementary Tables 1a, 2a**)
Genes (51): ABCA9 ABCB5 ABCC12 ADGRB1 AHNAK2 ATXN7 CCSER1 CYP7B1 DHX32 DMD DNAH5 EP300 FAM47A FMOD FZD6 GULP1 HERPUD2 IFT172 IPO4 KL KNTC1 KYNU LRRIQ3 MAGEC3 MYH4 NFE2L2 NMBR NPHS2 NRG3 OCA2 PCDHB1 PHF3 PLAG1 PLPPR4 PPM1J PPP1R12B PRR5L PTPRK RANBP17 SI SIGLEC10 SZT2 TIPARP TPTE TTC28 XPO5 ZBTB22 ZNF211 ZNF337 ZNF750 ZNF761

Column: NIHMS573166-supplement-1.pdf-25-BAI3
Caption: sequenced whole exomes (WES) of 20 paired ESCC germline/tumors (Discovery Cohort, mean coverage 79×, **Supplementary Tables 1a, 2a**)
Genes (51): ADAM18 ADAMTS17 AGO1 CD33 CEP78 CPLX3 DNAH5 FMN1 FZD3 GBP7 H2AC20 HARS1 HLF HSF4 IMPG2 JADE1 KCNG1 KCNT2 KDM6A LAMA4 LILRB1 MAP3K9 MICA NBEA NHERF1 NNMT OMA1 OR51F2 PASD1 PCDH10 PHAF1 PLXNA4 PRAMEF2 PTCH1 PYROXD2 RAB40A SEC14L3 SIN3A SLC1A2 SLC26A7 SLCO5A1 TET1 TRAPPC8 UNC80 VCAN VIRMA WEE1 ZBBX ZFHX3 ZNF518A ZNF626

Column: NIHMS573166-supplement-1.pdf-26-CHST11
Caption: sequenced whole exomes (WES) of 20 paired ESCC germline/tumors (Discovery Cohort, mean coverage 79×, **Supplementary Tables 1a, 2a**)
Genes (49): ADAMTS12 AHR AP2B1 APCDD1 ATP10D BAZ1B BRF1 CCDC185 CDH13 CDK11B DISP2 DMXL2 DNAI1 ERCC2 ERP44 FAN1 FAT3 FBXL2 FOXC1 GC GCFC2 GOLM1 HECTD1 HERC6 KBTBD12 LAMA3 LTBP3 MEF2C MEIOC MERTK NEFM NKX2-3 PITPNM3 PLOD1 PUS3 SEMA3A SERPINB4 SLC4A10 SLC5A4 SUV39H2 SYNE1 SYNE2 TESK1 TRAPPC13 TST UBN1 UTP15 ZFAT ZFHX3

Column: NIHMS573166-supplement-1.pdf-27-CWF19L2
Caption: sequenced whole exomes (WES) of 20 paired ESCC germline/tumors (Discovery Cohort, mean coverage 79×, **Supplementary Tables 1a, 2a**)
Genes (51): AFDN C9orf43 CBLB CCER1 CUBN EFCAB13 EPHA7 ERBB4 FMN2 GCLC GDPD4 H4C1 IKBIP ITGA7 KIF5B KLHL24 KRTAP15-1 LCT LRP2 LTN1 MAB21L2 MACF1 MED13 MLX NAV3 NCKIPSD NEU4 OR4D6 OR4F15 PABPC3 PCDHA4 PCDHGB1 PLCH2 PLEC POLD2 PRDM9 PTEN PTK7 RASL10B RBL2 SCN7A TAF1L TATDN1 TP53 TRIO TTN WIPF1 XIRP2 ZC3H7B ZNF134 ZNF835

Column: NIHMS573166-supplement-1.pdf-28-CTSO
Caption: sequenced whole exomes (WES) of 20 paired ESCC germline/tumors (Discovery Cohort, mean coverage 79×, **Supplementary Tables 1a, 2a**)
Genes (47): A2M ABCA3 ADRA2A ANG ANGPTL1 ANKRD33 CA7 COL22A1 CSK CXorf66 CYP2J2 DSP ERMN FBN1 HEG1 LIN7B LRP1B MAB21L1 MAP7D1 MC1R MICAL2 MUC17 MUC5B MYH15 MYRIP NACA OAF OR2A12 OR4L1 PDHA2 PLEKHD1 PLIN1 RAI1 RALGAPB RHAG RIC1 RUNDC3B SCN11A SPANXN2 TDRD3 TEX2 TMEM106A TTI1 UNC13D VASH1 ZC3H6 ZNF207

Column: NIHMS573166-supplement-1.pdf-29-C3
Caption: sequenced whole exomes (WES) of 20 paired ESCC germline/tumors (Discovery Cohort, mean coverage 79×, **Supplementary Tables 1a, 2a**)
Genes (49): ACAN ANK1 ATP11B ATRNL1 BAZ1A CACNA2D1 CEP162 CGN CHD2 CLEC4F COLEC12 DNAH6 EAPP FBXO46 FILIP1L GPR37 H1-2 H2AC11 HMCN1 IPO9 KLHDC7A KRTAP10-1 MIDEAS MKI67 MRC2 MUCL3 NEURL4 NF1 NOTCH1 NPR1 OR10W1 PDE11A PPP1R7 PPP4R1 PTCHD3 RBM25 SIPA1L2 TATDN2 TFAP2B TRIM33 TRPM6 TSPAN10 USP24 USP29 ZFP42 ZFP69B ZFP82 ZNF185 ZNF750

Column: NIHMS573166-supplement-1.pdf-30-GPR39
Caption: sequenced whole exomes (WES) of 20 paired ESCC germline/tumors (Discovery Cohort, mean coverage 79×, **Supplementary Tables 1a, 2a**)
Genes (48): APLNR ASTN2 BANF1 BCORL1 BIRC3 CACNA1B CACNA1E CDH10 CEP164 CLEC6A CNOT9 COBL CTNNA3 DDX1 DGKB DLL4 DMRT2 EIF3H INAVA INSYN2B KPNA1 LINS1 MCMDC2 MED13 MTOR MUC2 MUC6 MYO9A NEDD4 OR4D11 OR5M11 PLA2G7 PRIMA1 RCN2 RGS2 RGS21 RP1 SEMA3A SHROOM3 SLC4A3 SLCO1A2 SYNM TACR2 TP53 TRIM10 VPS35L WHAMM ZNF717

Column: NIHMS573166-supplement-1.pdf-31-HTRA1
Caption: sequenced whole exomes (WES) of 20 paired ESCC germline/tumors (Discovery Cohort, mean coverage 79×, **Supplementary Tables 1a, 2a**)
Genes (48): AGMAT ALG10B ANK2 APBA1 ARHGAP29 ASTN1 ATF6 BICD2 CCR2 CDHR1 CHD1L CLCN6 CYLC2 CYP27C1 DKK2 DMD DNAH6 DQX1 EPHB1 FASTKD1 FSIP2 GATAD2B GRK3 KIF11 LRRC61 MCM3AP MCOLN1 MKRN3 NISCH OBSCN PCLO PDZRN3 PLXNA4 PPM1N RB1 RTKN SALL3 SEMA4C SNX31 SNX8 TASOR2 TFEC TMEM39B TP53 VANGL2 WFDC10B ZFYVE26 ZNF180

Column: NIHMS573166-supplement-1.pdf-32-MATN4
Caption: sequenced whole exomes (WES) of 20 paired ESCC germline/tumors (Discovery Cohort, mean coverage 79×, **Supplementary Tables 1a, 2a**)
Genes (50): ABCD1 ADGRG4 ADGRV1 AFF2 ASPH ASPN ATG7 ATP8B3 BCAT1 BCO2 BTRC CCDC137 CCKAR CEACAM18 CFAP251 CPLANE1 CTSK DCAF4L2 DNAH9 EPPK1 FBN2 FNDC1 GSTM1 HAND2 HOXB2 KIF13A KPNB1 MAP1S MCMDC2 MRPL28 MUC6 NDOR1 NUDT2 OR6X1 RP1L1 RRM2 SCD5 SEC22B SLC2A7 SNTG2 SON SPATA31F1 TANGO2 THSD4 TMEM184A TP53 UHRF1 XPO1 ZNF107 ZNF717

Column: NIHMS573166-supplement-1.pdf-33-LAMA3
Caption: sequenced whole exomes (WES) of 20 paired ESCC germline/tumors (Discovery Cohort, mean coverage 79×, **Supplementary Tables 1a, 2a**)
Genes (49): ABCA13 ADGRV1 BBS12 C18orf63 CCT8L2 CEMIP2 CEP95 CFAP70 COPS2 CREBZF CWC27 DNMT1 FAM91A1 FAT1 FLT1 FNIP1 GRHL1 IL19 IQGAP1 LPIN2 LYZ MAGEC1 MAP3K15 MUC5B MYH8 MYT1L NMD3 OR52E2 OR8B8 PAPLN PCDH20 PCSK5 PDE6C PIK3C2A PIP5K1B PLSCR2 PLXNA1 PNMA8A PTPN13 PTPN22 SCN5A SELENOI SLCO1C1 STRN3 TBC1D1 TTN ZC3H11A ZNF554 ZNF749

Column: NIHMS573166-supplement-1.pdf-34-CSTF2T
Caption: sequenced whole exomes (WES) of 20 paired ESCC germline/tumors (Discovery Cohort, mean coverage 79×, **Supplementary Tables 1a, 2a**)
Genes (51): ADCY10 ADH4 AKAP9 ARHGAP31 C10orf71 CCDC93 CCNB1IP1 CDH23 CRACDL CRB1 CSMD3 DDX42 DDX5 ENOX2 FTSJ3 GNAO1 H1-8 HHAT HUWE1 IL16 KLHL20 KLHL27 KLHL3 LMNTD1 MARCHF5 NLGN1 OR1F1 OR2B2 OR4D6 PCDHA2 PDE3B PIGK PITRM1 PJA1 PLEC PPFIA1 RNF175 RNF213 RNF216 SENP3 SLC38A12 SLC4A8 SLC8A1 SMARCA1 SMTNL2 TMEM177 TRHDE UNC79 ZBBX ZNF160 ZNF165

Column: NIHMS573166-supplement-1.pdf-35-ENTPD4
Caption: sequenced whole exomes (WES) of 20 paired ESCC germline/tumors (Discovery Cohort, mean coverage 79×, **Supplementary Tables 1a, 2a**)
Genes (52): ADCY8 ADGRA2 ALPK3 ANKRD50 ARHGAP31 ARHGEF17 B3GAT2 CLN8 DDX1 EPHB6 FYRD1 GIMAP4 GPBAR1 HAPLN1 HPS5 ITPRID2 JAGN1 KDM6A KLHDC7A LAMB2 LBX1 MAGEC1 ME3 MTERF3 NBEA NCKAP1 NFE2L3 NUFIP2 PCDH10 PGM2L1 PIWIL3 PKN3 PLEKHA3 RABGAP1L RAP1B RBM12B RCOR3 RPLP0 SEC62 SHOC1 SLC26A8 SLC39A13 STK38 TEKT4 THOC1 TP53 URB1 VRK3 VSIG8 ZFP62 ZNF229 ZNF500

Column: NIHMS573166-supplement-1.pdf-36-MLLT10
Caption: sequenced whole exomes (WES) of 20 paired ESCC germline/tumors (Discovery Cohort, mean coverage 79×, **Supplementary Tables 1a, 2a**)
Genes (48): ADAMTSL4 ANAPC5 APOA5 ATAD2 CTC1 CXCR1 EFEMP2 FAT2 FCHSD2 FSIP2 GABRG2 GBX2 GK2 GRIK2 GRM1 HTR1B ICE1 ITGAL LRRN2 MGAT4C MGAT5 NLRC4 NXPE1 OR7A10 PAMR1 PAN2 PRRC2A PTGER1 QRSL1 RGS20 RPS6KA6 SCG2 SNX32 SPTLC2 SRCAP SYNE1 TEAD4 TIPARP TPR TTLL12 VCPIP1 VPS13B WWC3 ZC3H14 ZDHHC22 ZNF215 ZNF799 ZSCAN18

Column: NIHMS573166-supplement-1.pdf-37-RECQL
Caption: sequenced whole exomes (WES) of 20 paired ESCC germline/tumors (Discovery Cohort, mean coverage 79×, **Supplementary Tables 1a, 2a**)
Genes (18): CA2 CCDC50 DHX33 EPHA4 FZD10 KCNH4 KDM2B MCC MED13L MMRN1 OTOGL SBK2 SMYD4 SRD5A2 TACC2 TIPARP UNC80 XRN2

Column: NIHMS573166-supplement-1.pdf-39-Gene
Caption: sequenced whole exomes (WES) of 20 paired ESCC germline/tumors (Discovery Cohort, mean coverage 79×, **Supplementary Tables 1a, 2a**)
Genes (65): AMOTL1 ANKIB1 ANKRD12 BCL9 BDP1 CAP1 CEP350 CEP89 CLCN4 CRNKL1 CTLA4 DDX42 DHRS1 DNAH10 EFEMP1 EPAS1 ERAL1 FBXO28 FEZ1 FRG1 GRM3 HELZ JARID2 KANSL1L KIF13A KIF4A KMT2C KRT33A L3MBTL3 LRRC15 LRRC4C LRRTM3 MAPK11 MRPL40 MTMR4 MYBPC1 N4BP2 NBPF14 NFIB NSMCE2 OR5K3 OSCP1 PABIR2 PAM PCDH9 PHTF1 POLQ PPP1R10 RASGRP3 RICTOR SLC25A2 SLCO5A1 SMG5 SPAST TMEM232 TOX4 USH2A USP18 WDR26 WDR87 ZMYM1 ZNF221 ZNF34 ZNF480 ZNF714

Column: NIHMS573166-supplement-1.pdf-40-IL1F10
Caption: sequenced whole exomes (WES) of 20 paired ESCC germline/tumors (Discovery Cohort, mean coverage 79×, **Supplementary Tables 1a, 2a**)
Genes (68): ABCB1 ACADL ACVR1B ADGRB3 AICDA ANKRD28 APOA4 ARL13A BPIFC BRINP3 C7 C9orf78 CCDC186 CMYA5 CNNM2 CNTN5 CTNND1 DNAH5 DNAH8 EGFR ERBB4 FAM111B FAM184A FAR2 FAXC FHIP1A GOT1L1 GRIN3A HEPHL1 HNRNPUL1 KDR KLHL1 LAMA2 MC2R MCM6 MLPH MUC16 MUCL3 NAA35 NBEA NFATC3 NFE2L2 NRM OR6Q1 PAXIP1 PCDHA10 PDZD2 PGBD2 PIK3CG PRDM2 RASSF2 SI SLC9A4 SMO TAAR8 TDRKH THSD7A TLR7 TP53 TRPC3 UNC93A USP26 WDR64 XIRP2 ZNF34 ZNF540 ZNF560 ZNF831

Column: NIHMS573166-supplement-1.pdf-41-XRCC5
Caption: sequenced whole exomes (WES) of 20 paired ESCC germline/tumors (Discovery Cohort, mean coverage 79×, **Supplementary Tables 1a, 2a**)
Genes (70): ABCB4 ABI3 ALG10 ANGPTL6 ANKRD11 ARID2 BRINP3 CC2D2B CCDC178 CDK5RAP2 CENPI CHEK2 CHIT1 CTDSPL2 DDX18 DDX46 DNAH7 DROSHA EIF3A ELAC2 F8 FAM234A FGD2 FRG1 GJA9 HIRIP3 HRH2 HTR2C IMP3 IQUB KLHL2 LGR6 LRP1 LRP2BP LRRC2 MAP3K13 MAP3K19 MAPK14 METTL18 MUC4 MYCBP2 MYO3A PML POLR3A PRPF40B PTPRZ1 RAI1 RAPGEF5 RENBP RNF213 SERPINA10 SF3A1 SH3YL1 SLFN13 SORBS2 SPECC1 SPHKAP SULF2 TBC1D4 TEX13B TOGARAM1 TP53 TP53BP1 TRAK2 TTI1 TTN VPS13D WNK3 ZNF182 ZNF391

Column: NIHMS573166-supplement-1.pdf-42-OR2W5
Caption: sequenced whole exomes (WES) of 20 paired ESCC germline/tumors (Discovery Cohort, mean coverage 79×, **Supplementary Tables 1a, 2a**)
Genes (9): C6 CPNE4 LRAT MYT1L NELL1 PDE11A RGS21 RTL3 SUPT20HL2

Column: NIHMS573166-supplement-1.pdf-43-Unnamed_0
Caption: sequenced whole exomes (WES) of 20 paired ESCC germline/tumors (Discovery Cohort, mean coverage 79×, **Supplementary Tables 1a, 2a**)
Genes (81): ABCA9 ABCC12 ADAMTS12 ADGRB3 ADGRV1 ALK ALPK3 ANK2 ATP10D BDP1 CACNA1B CEP350 CEP78 COL12A1 CREBZF CSMD3 DCAF4L2 DNAH7 DROSHA ELAC2 EPHB1 FAM135B FAT1 FAT2 FLT1 FMN2 GOLGB1 GPR37 GPR39 GRIN3A ICE1 IGSF10 IMPG2 INSYN2B KDM6A KIF14 LPIN2 LRP1 LRRIQ3 LRRK2 MAB21L1 MCF2 MICA MUC16 MUC2 MUC5B MYCBP2 MYH8 NCOR2 NFE2L2 NOTCH1 NRG3 NRXN1 OAF OBSCN PAPLN PCDH9 PCDHB5 PCLO PLXNA1 PPM1N PRDM9 PRRC2A PTPRD RICTOR RIMS2 SCD5 SECISBP2L SELENBP1 SHANK1 SLC25A2 SLTM SPAG9 SPTB SRCAP TACC2 TAF1L TBC1D1 TET1 THSD7A TMEM106A

Column: NIHMS573166-supplement-1.pdf-43-Unnamed_2
Caption: sequenced whole exomes (WES) of 20 paired ESCC germline/tumors (Discovery Cohort, mean coverage 79×, **Supplementary Tables 1a, 2a**)
Genes (82): FYRD1 ITPRID2 NHERF1 SCN7A SEC14L3 SEC14L5 SEC22B SEC62 SELENOO SEMA3A SEMA4C SENP3 SERPINA10 SERPINB4 SF3A1 SH3YL1 SHANK2 SHCBP1 SHROOM3 SI SIAH3 SIGLEC10 SIN3A SIPA1L2 SKA2 SLC1A2 SLC22A23 SLC26A7 SLC26A8 SLC2A7 SLC39A13 SLC43A2 SLC4A10 SLC4A3 SLC4A8 SLC5A4 SLC8A1 SLC9A4 SLCO1A2 SLCO1C1 SLCO5A1 SLFN13 SMARCA1 SMG5 SMO SMTNL2 SMYD4 SNTB2 SNX31 SNX32 SON SORBS2 SPAG1 SPANXN2 SPAST SPECC1 SPEF2 SPEN SPHKAP SPTLC2 SRD5A2 STAM STK38 STRN3 SULF2 SUV39H2 SYNE1 SYNE2 SYNJ1 SYNM SZT2 TAAR8 TACR2 TARS3 TATDN1 TATDN2 TAX1BP1 TBC1D4 TBL1Y TDRD3 TDRKH TEAD4

Column: NIHMS573166-supplement-1.pdf-44-TMEM184A
Caption: sequenced whole exomes (WES) of 20 paired ESCC germline/tumors (Discovery Cohort, mean coverage 79×, **Supplementary Tables 1a, 2a**)
Genes (86): A2M ABCA13 ABCA3 ABCA7 ABCA8 ABCB1 ABCB4 ABCB5 ABCD1 ABHD13 ABI3 ACADL ACOT12 ACVR1B ADAM18 ADAM2 ADAMTS17 ADAMTSL4 ADCY10 ADCY8 ADD1 ADH4 ADRA2A AGMAT AHNAK2 AHR AICDA AKAP6 AKAP9 ALG10 AMIGO2 AMOTL1 ANAPC5 ANG ANGPTL1 ANGPTL6 ANK1 ANKHD1 ANKIB1 ANKMY1 ANKRD11 ANKRD12 ANKRD28 ANKRD33 ANKRD50 AP1B1 AP2B1 APCDD1 APLNR APOA4 APOA5 ARHGAP29 ARHGAP31 ARHGEF17 ARID2 ARL13A ARMC1 ARPP21 ASPH ASPN ASTN1 ASTN2 ATAD2 ATF6 ATG7 ATP11B ATP8B3 ATRNL1 ATXN7 B3GAT2 CFAP70 GRK3 TNNI3K TOLLIP TP53 TTN VPS13B WDR87 XIRP2 ZFAT ZFP42 ZFP62 ZNF107 ZNF211 ZNF717 ZNF750

Column: NIHMS573166-supplement-1.pdf-44-KBTBD12
Caption: sequenced whole exomes (WES) of 20 paired ESCC germline/tumors (Discovery Cohort, mean coverage 79×, **Supplementary Tables 1a, 2a**)
Genes (84): BLTP1 CEP162 KCND3 KCNG1 KCNH4 KCNJ12 KCNQ2 KCNT2 KDM2B KDR KIF11 KIF13A KIF4A KIF5B KL KLHDC7A KLHL1 KLHL2 KLHL20 KLHL24 KLHL3 KNTC1 KPNA1 KPNB1 KRT33A KRTAP10-1 KRTAP15-1 KYNU L3MBTL3 LAMA2 LAMA3 LAMA4 LAMB2 LAMB4 LBX1 LCT LGI1 LGR6 LILRB1 LIN7B LINS1 LRAT LRP1B LRP2 LRP2BP LRRC15 LRRC2 LRRC4C LRRC61 LRRN2 LRRTM3 LRRTM4 LTBP3 LTN1 LYZ MAB21L2 MACF1 MAGEC1 MAGEC3 MAP1S MAP2 MAP3K13 MAP3K15 MAP7D1 MAPK11 MAPK14 MARCHF4 MARCHF5 MAST4 MATN4 MC1R MC2R MCC MCCC2 MCM3AP MCM6 MCOLN1 ME3 MED1 MED13 PLPPR4 RIC1 RTL6 VIRMA

Column: NIHMS573166-supplement-1.pdf-45-TECTA
Caption: sequenced whole exomes (WES) of 20 paired ESCC germline/tumors (Discovery Cohort, mean coverage 79×, **Supplementary Tables 1a, 2a**)
Genes (86): CEMIP2 CFAP251 DNAAF10 SLC38A12 TEKT4 TESK1 TEX13B TEX2 TFAP2B TFEC TG THOC1 THPO THSD4 TIPARP TLR7 TMED8 TMEM119 TMEM177 TMEM232 TMEM39B TNF TNFRSF12A TNIK TNKS TNN TNRC6C TOX4 TP53BP1 TPR TPTE TRAIP TRAK2 TRAPPC8 TRHDE TRIM10 TRIM33 TRIM34 TRIM37 TRIM60 TRIO TRIP10 TRPC3 TRPM6 TSPAN10 TSR1 TST TTBK2 TTC21B TTC28 TTI1 TTLL12 U2AF1 UBE2O UBE2Q1 UBN1 UFC1 UFL1 UHRF1 UNC13D UNC79 UNC80 UNC93A URB1 USH2A USP18 USP24 USP26 USP29 USP31 UTP15 VANGL2 VASH1 VCAN VCPIP1 VPS13D VRK3 VSIG8 VWC2L WDR26 WDR64 WDR70 WEE1 WFDC10B WHAMM WIPF1

Column: NIHMS573166-supplement-1.pdf-46-BAI1
Caption: sequenced whole exomes (WES) of 20 paired ESCC germline/tumors (Discovery Cohort, mean coverage 79×, **Supplementary Tables 1a, 2a**)
Genes (83): BANF1 BAP1 BAZ1A BBS12 BCAT1 BCL7B BCL9 BCO2 BCORL1 BICD2 BIRC3 BPIFC BRF1 C10orf71 C18orf63 C3 C5AR1 C6 C7 C9orf43 C9orf78 CA2 CA7 CACNA1E CACNA2D1 CAMSAP3 CAP1 CASP8AP2 CBLB CBX4 CC2D2B CCDC137 CCDC178 CCDC185 CCDC186 CCDC33 CCDC50 CCDC93 CCER1 CCKAR CCNB1IP1 CCR2 CCT8L2 CD200R1 CDH10 CDH12 CDH13 CDH23 CDHR1 CDK11B CDK5RAP2 CDRT4 CEACAM18 CENPI CEP164 CEP192 CEP95 CETP CGN CHD1L CHD2 CHEK2 CHIT1 CHST11 CLCN4 CLCN6 CLEC4F CLEC6A CLIC5 CLN8 CPLANE1 CRACDL EFCAB13 IDNK INAVA MCMDC2 MEIOC MIDEAS PHAF1 SHOC1 TANGO2 TRAPPC13 VPS35L

Column: NIHMS573166-supplement-1.pdf-46-MED13L
Caption: sequenced whole exomes (WES) of 20 paired ESCC germline/tumors (Discovery Cohort, mean coverage 79×, **Supplementary Tables 1a, 2a**)
Genes (86): AFDN MEF2C MERTK METTL18 MGAM MGAT4C MGAT5 MICAL2 MKI67 MKRN3 MLLT10 MLPH MLX MLXIP MMRN1 MRC2 MRPL20 MRPL28 MRPL40 MTERF3 MTHFR MTMR4 MTOR MUC17 MUC4 MUC6 MYBPC1 MYH15 MYH4 MYH6 MYO16 MYO18B MYO3A MYO9A MYOG MYRIP MYT1L N4BP2 N4BP3 NAA35 NACA NALCN NAV1 NAV3 NBEA NBPF14 NCKAP1 NCKIPSD NCOA2 NDOR1 NEDD4 NEFM NEK10 NELL1 NEU4 NEURL4 NF1 NFAT5 NFATC3 NFE2L3 NFIB NFXL1 NISCH NKX2-3 NLGN1 NLRC4 NLRP1 NMBR NMD3 NNMT NPAS4 NPHS2 NPR1 NRAP NRM NSFL1C NSMCE2 NUFIP2 NUP210 OCA2 OR10J5 OR1F1 OR2A12 OR2B2 OR2L3 OR2M2

Column: NIHMS573166-supplement-1.pdf-47-WNK3
Caption: sequenced whole exomes (WES) of 20 paired ESCC germline/tumors (Discovery Cohort, mean coverage 79×, **Supplementary Tables 1a, 2a**)
Genes (83): ABL1 AFF2 AKT1 AKT2 APC ARID1A ASXL1 ATAD2 ATM ATRX BCL6 BRCA1 BRCA2 BTRC CD33 CREBBP DNM2 FBXW7 FGFR3 GNAS GOPC KMT2C MAP3K19 MAP3K4 MAP3K9 NUDT2 OMA1 PTCH1 RTL3 SNTG2 WWC3 XPO1 XPO5 XRCC5 XRN2 YME1L1 ZBBX ZBTB22 ZC3H11A ZC3H14 ZC3H6 ZC3H7B ZDHHC22 ZFHX3 ZFHX4 ZFP69B ZFP82 ZKSCAN7 ZMYM1 ZNF134 ZNF160 ZNF165 ZNF180 ZNF182 ZNF185 ZNF189 ZNF207 ZNF215 ZNF221 ZNF229 ZNF24 ZNF337 ZNF34 ZNF365 ZNF391 ZNF429 ZNF518A ZNF540 ZNF554 ZNF560 ZNF583 ZNF626 ZNF629 ZNF714 ZNF749 ZNF761 ZNF799 ZNF831 ZNF835 ZNF836 ZNF98 ZNF99 ZSCAN18

Column: NIHMS573166-supplement-1.pdf-48-CLTC
Caption: sequenced whole exomes (WES) of 20 paired ESCC germline/tumors (Discovery Cohort, mean coverage 79×, **Supplementary Tables 1a, 2a**)
Genes (86): ADGRE3 AGO1 CMYA5 CNNM2 CNOT6L CNTN5 COBL COL11A1 COL22A1 COL24A1 COL4A4 COLEC12 COPS2 CPLX3 CPNE4 CRB1 CRLF3 CRNKL1 CSK CSN1S1 CSTF2T CTC1 CTDSPL2 CTLA4 CTNNA3 CTNND1 CTSK CTSO CUBN CWC27 CWF19L2 CXCR1 CXorf66 CYLC2 CYP27C1 CYP2J2 CYP7B1 DCAF11 DDAH2 DDX1 DDX18 DDX4 DDX42 DDX46 DDX5 DGKB DHRS1 DHX32 DHX33 DIAPH3 DIP2B DISP2 DKK2 DLL4 DMD DMRT2 DMXL1 DMXL2 DNAH10 DNAH5 DNAH6 DNAH8 DNAH9 DNAI1 DNMT1 DQX1 DSCAML1 DSP DSPP EAPP EDARADD EFEMP1 EFEMP2 EGFR EIF3A EIF3H EMILIN2 ENOX2 ENPP1 ENPP3 ENTPD4 EP300 EPAS1 EPHA4 EPHA7 MUCL3

Column: NIHMS573166-supplement-1.pdf-48-OR2W5
Caption: sequenced whole exomes (WES) of 20 paired ESCC germline/tumors (Discovery Cohort, mean coverage 79×, **Supplementary Tables 1a, 2a**)
Genes (85): JADE1 OR4D11 OR4D6 OR4F15 OR4L1 OR51F2 OR52E2 OR5K3 OR6Q1 OR6X1 OR7A10 OR8B8 ORC5 OSCP1 OTOA OTOGL OXR1 PABPC3 PAM PAMR1 PAN2 PASD1 PCDH10 PCDH11X PCDH20 PCDHA10 PCDHA2 PCDHA4 PCDHB1 PCDHGB1 PCSK4 PCSK5 PDE11A PDE3B PDE6C PDHA2 PDZD2 PDZRN3 PGBD2 PGM2L1 PHF3 PHKB PHTF1 PIGK PIK3C2A PIK3CG PIP5K1B PITPNM3 PITRM1 PIWIL3 PJA1 PKM PKN3 PLA2G7 PLAG1 PLCH2 PLEC PLEKHD1 PLIN1 PLOD1 PLSCR2 PLXDC1 PLXNA4 PML PNMA8A POLD2 POLQ POLR3A PPFIA1 PPFIA2 PPM1J PPP1R10 PPP1R12B PPP1R7 PPP4R1 PRAMEF2 PRDM2 PRIMA1 PRKD1 PROX1 PRPF40B PRR5L PRRC2C PTCHD4 PTEN
